Source: Rummagene, which extracts columns of genes from supplementary tables. Genes are given as human symbols even where the study used another organism, and not in the table's order.

Genes (7): NR3C1 CREBBP ADRA1B HSD11B1 CRHBP HTR2A NCOR2
Column: v1.xml-Table_2-Gene_symbol

Paper: PMC12839472
